Paper: PMC6009859
Gene lists read by software from the paper's tables and supplementary files (Rummagene). Names were converted to human gene symbols, whatever the organism studied; row order is not kept.

Column: ienz-32-1381090.nxml--Unnamed_0
Caption: presence of N, N’-dicyclohexylcarbodiimide (DCC) and 4-dimethylaminopyridine (DMAP) to give the title compounds, see **Table 1**  Chemical structures of the title compoundsCompd.D1D2D3D4D5D6D7D8D9D10D11D12
Genes (7): DIO2, USE1, CENPX, ACKR2, UBA7, MAB21L3, DIO3
